Gene lists read by software from the paper's tables and supplementary files (Rummagene). Names were converted to human gene symbols, whatever the organism studied; row order is not kept.

Genes (5): ADRB1, COMT, ADRA1A, MAOA, SLC6A2
Column: mmc1.docx-0-Gene

Paper: PMC12243976
